Source: Rummagene, which extracts columns of genes from supplementary tables. Genes are given as human symbols even where the study used another organism, and not in the table's order.

Genes (19): ABCB1, ABCC1, ABCC2, ABCC3, ABCC4, ABCG2, SLC10A2, SLC15A1, SLC16A1, SLC22A1, SLC2A1, SLC7A5, SLCO1A2, SLCO1B1, SLCO1B3, SLCO2A1, SLCO2B1, SLCO3A1, SLCO4A1
Column: 13321_2015_83_MOESM2_ESM.csv--gene_symbol; 13321_2015_83_MOESM1_ESM.csv--gene_symbol; 13321_2015_Article_83.nxml--Gene
Caption: A summary of the transporter-related Metrabase content is shown in Table **1**  A summary of the transporter-related Metrabase contentMDR1BCRP1PEPT1MRP2OCT1MRP1OATP1B1OATP2B1OATP1B3MRP3OATP1A2ASBTMRP4OATP3A1MCT1OATP4A1GLUT1OATP2A1OSTα/βLAT1

Genes (12): ABCC3, ABCC4, SLC10A2, SLC15A1, SLC2A1, SLCO1A2, SLCO1B1, SLCO1B3, SLCO2A1, SLCO2B1, SLCO3A1, SLCO4A1
Column: 13321_2015_83_MOESM2_ESM.csv--protein_symbol; 13321_2015_83_MOESM1_ESM.csv--protein_symbol; 13321_2015_Article_83.nxml--Protein

Paper: PMC4477067
